Paper: PMC13754576
Source: Rummagene, which extracts columns of genes from supplementary tables. Genes are given as human symbols even where the study used another organism, and not in the table's order.

Column: 41588_2026_2811_MOESM1_ESM.pdf-5-Unnamed_0
Genes (7): ETS1, GATA2, ERG, ARNT, RELA, PPARG, FLI1

Column: 41588_2026_2811_MOESM1_ESM.pdf-5-Unnamed_3
Genes (10): ELK1, YY1, ETV1, NR2C2, ELF1, GABPA, CREB1, E2F4, ETS1, IRF1

Column: 41588_2026_2811_MOESM4_ESM.xlsx-Supplementary_Table_6-Supplementary_Table_6_Differentially_expressed_genes_between_sensitive_and_resistant_clones
Genes (1631): HSPA5, DDR1, WNK1, RPS26, RPL11, MDH1, LAPTM4A, WDR83OS, SMIM14, CAPN2, ST13, BHLHE40, BZW1, VEZT, PKIB, ATXN10, PSMA2, XRN2, KDELR2, CPSF6, GSN, XRCC6, RBIS, FTH1, HNRNPK, PMVK, C11orf58, H2AZ1, RASEF, MAK16, PGLS, MT-ND6, FKBP4, PPP2CA, SPTBN1, MT1G, PIN1, PSMA5, AARD, CTSH, NPNT, ACACA, JPT1, NANS, TRAM1, RPL23A, BAD, MAPK13, MORF4L2, RTN3, FBP1, TBCA, AURKAIP1, IFITM3, DIDO1, NOVA1, S100P, PEBP1, ANAPC13, MMAB, IFI30, CD63, N4BP2L2, SIVA1, TSPAN13, COX6C, RPL10, ATP5ME, UXT, GADD45GIP1, COMMD3, PIM3, MLPH, HECTD1, EID1, MT1X, RPL17, S100A11, LAP3, CFAP36, MRFAP1, APMAP, DPM3, MUC1, C1QBP, CD81, AGAP1, MRPS12, ATP5PB, TXNIP, BAIAP2, REEP5, AKR7A3, ZRANB2, HNRNPA0, AFDN, LSM1, EIF3H, COX5B, SSU72, TNFSF10, KDM2A, PUM2, SEM1, ARL8B, EIF4G1, MLF1, HNRNPA1, TCEA3, ZMYM2, EVL, LY6E, RPS27A, PTPRN2, ACTB, UBE2N, EMC10, HSPA9, RHOC, CD164, GNB2, EIF3F, BRD2, TLE5, IVD, GABARAP, TMED4, NDUFA12, CDKN1B, PSME2, STAT1, ADI1, RUVBL2, ATP6V0B, UQCRH, DBI, NRIP1, HK1, SNRPD3, CDK5RAP3, LAGE3, ACADSB, PCM1, H1-2, ATP6AP1, JTB, SERPINB6, IMPDH2, ATP5MC2, SNX9, RPL39, MAPT, CCDC85B, HMGN2, SLC30A9, CRABP2, POLR2L, CYB561, CTSB, SLTM, OAZ1, CPE, DNAJB6, CHMP4A, NCOR1, CEP15, TMCO1, TRAPPC5, PPP1R11, MRPS28, NCOA2, MRPL18, EIF2S2, RBM6, ZFAND5, PTMA, MAGI1, NDUFB4, RBX1, PSMD6, CALCOCO2, TACSTD2, VAMP2, RPL37A, METTL5, WTAP, CKS2, IFITM2, MAGED2, BCAM, RTL8C, KHDRBS1, BUB3, CCDC47, LYPD3, RPL29, SLBP, SH3BGRL, NDUFA6, MT-ATP8, APH1A, ATP5PF, CLU, PBX1, HSPE1, GNAQ, SPR, TERF2IP, MTHFD2, PSAP, BRWD1, MT1F, UQCC2, MARCKSL1, PTK2, PPDPF, PDIA4, MGP, AK2, FASN, TCEAL4, RPL19, AHI1, PSMD4, PSMD9, GSDMD, KMT2C, HNRNPM, CLDN3, ATP5F1A, LUC7L2, FBXO9, STRAP, ARHGAP29, TLN1, BST2, TIMM10, TWF1, SENP6, ZNF652, SAT1, ATP5MC1, MGST3, MRPS33, LAMP2, RSBN1L, MYL6, ATP5MG, FXYD5, MTCH2, PSMD12, WDR1, ATP1B1, THOC7, WSB1, KIAA0232, GLO1, DNAJC1, IFT122, COA6, ATOX1, PCMT1, TPR, SUB1, MAP1LC3A, ALKBH7, MGST2, RPL35A, BCAS1, ERBB3, EIF6, RAB10, TOMM6, S100A6, CD46, TMA7, ZNF91, ARF6, HOXB2, NUTF2, TXNDC17, BCAP31, SFT2D1, TAGLN2, LAMTOR2, ANKRD17, MYO6, USP34, MRPS14, APOE, CUEDC2, SELENOH, GASK1B, MTCH1, PRSS23, TMEM256, FIBP, MYO1B, ENHO, PRR15, MORF4L1, KTN1, PHF3, SPINT2, GPX4, COA4, SEPHS2, PTBP3, HSP90B1, SLC25A3, DUT, ELF2, APEX1, MRPL36, UBE2L6, TOMM22, TAPBP, LDLRAD4, CBX4, SCCPDH, S100A10, NUDT21, PAFAH1B1, CAPNS1, FKBP8, RPN2, NDUFS6, EMC6, MRPL52, PARP1, ROMO1, UBR5, TECR, HNRNPA3, H2AZ2, PPP6R3, EEF1G, CFAP97, AFF3, RHBDD2, SSNA1, MPG, RPS9, RPS13, CCNI, TRIR, STX16, LRBA, COL1A1, POLR2K, PEA15, ZFP36L2, SDHC, SCARB2, AP1M2, RPL36AL, SMG1, CFAP298, BCL2L1, PRPF8, PPIA, DHRS7, RNF7, EIF3A, SCP2, TMEM219, JMJD1C, ELF1, ZNF24, JUN, ANP32B, PCBP2, KLHDC2, RPL18, BSCL2, PSMD11, TTC39A, PQBP1, SLC30A8, RB1CC1, SMIM15, MRPL12, PGAM1, IFITM1, POLD4, CTSD, PFN2, TSR2, PSMD1, TPRG1, ERH, TSTD1, ARFGEF1, TYMP, UBB, THBS1, CPB1, SNRPN, COX16, NQO1, PSMB7, DNAJA2, YTHDC1, TMEM141, ACTN4, AKR1A1, RAB13, TMEM183A, TOB1, CAPRIN1, EIF4B, GRINA, PDIA3, ATF4, ARGLU1, ZBTB20, CHCHD10, RAD23A, PTMS, RRAGA, ARMCX3, ENY2, PTP4A2, EMD, ANKRD30A, RPL14, HMGN3, RNF181, SAP18, RPS25, WWP1, ACSL3, XAB2, MRPL41, MRPS18C, ELP2, ZFAND3, SRPK2, KPNB1, RIMS2, PRR13, EIF3G, LAMTOR1, TRAF4, RPL6, COPB1, AHNAK, RPS15A, ACP1, CHCHD3, BANF1, TGOLN2, ANXA7, SEC61B, NBL1, TCF12, C19orf33, MT-ND5, SHISA5, CSNK1D, LITAF, PPP2R1A, ORMDL3, DACH1, SLC25A39, MRPS24, NRIP3, BABAM1, CAND1, PLAAT3, PSME1, RBM8A, ARFGEF3, CD151, HNRNPF, TMSB10, FAAP20, CIB1, RRBP1, DDX21, CIRBP, DENND1B, SNF8, POLR2F, DNAJA1, MAP4, TFG, CYB5A, MRPL15, UROS, SSB, CD2AP, CDK4, GSTP1, BAX, RPS19, MARCKS, MT-CO1, RFC1, KRT10, FAM162A, ATRAID, ATG3, ZFP36, CASD1, RPL12, CLNS1A, FKBP1A, RPL3, FN3K, SDCBP, TMEM176B, TPI1, PRKAR1A, SNRPA1, RPS19BP1, ANTKMT, BUD23, S100A16, MRPL3, BAG4, RALGAPA1, NDUFA1, UBA1, ENAH, CLTC, IFI27, IFI6, RPS8, CD9, AP2B1, ASH1L, TTC17, BCAS4, EIF1B, EEF1A2, OST4, TMEM14C, RAB11FIP1, SAMD12, AP3S1, AHSA1, ZNG1E, RBM42, SCAF11, MRPS23, VGLL4, PLD3, POMP, TM4SF1, DUSP4, KCNJ3, SRP54, MRPS18B, SQLE, CTNNB1, PPP1R12A, CMBL, ALDH9A1, PNPLA2, UBE2V2, MESD, NDUFAB1, SNRPE, ADIRF, RNF167, KRT7, COX7B, PSMD7, BPTF, NUPR1, AIG1, PDLIM1, SNX14, GTF2H5, SNU13, NEBL, PARD6B, EIF3M, PVALB, RPS4X, SF3A2, RPLP0, MRPL55, RPL22L1, CUL4A, BLVRA, ZFR, RALY, ERLIN2, ZNF664, MBNL1, LRRFIP1, ELAVL1, LYRM2, DBNDD2, SELENOF, COX6A1, PNISR, AGL, DDT, MCL1, HSPA4, MCUR1, ALDH2, DNPH1, ATP6V1C1, NIPBL, FTL, RGS10, SMARCC1, HERPUD1, UPF3A, ARL3, CMPK1, KIAA1217, BNIP3L, SLC75A1, PRMT2, DCXR, WBP1, TUSC2, TPM3, GDAP1, DHX29, C9orf78, FOXP1, STAU2, MRPS35, JUP, RPL22, CHCHD5, RALGPS2, TMEM14B, CALML5, CHD9, NRDC, SLIRP, SELENOP, ADRM1, RPL31, ANAPC5, HAX1, ARHGAP35, SH3RF1, ZNF703, TMEM263, EFHD1, STRBP, ESR1, ATP1A1, SDHAF2, HSD17B10, SLC39A6, FAM114A1, HSP90AB1, TC2N, BEX3, PRKG1, GET3, FAM177A1, SSR2, COX7A2, MTDH, BRF2, TMEM258, CBX3, PFDN5, NDUFA11, PKM, HNRNPDL, LRRC26, ADD1, PRDX1, CAPN1, SON, CHCHD1, NAXE, WBP11, AKAP9, TPD52L1, RPS7, RER1, RPL30, MED13L, EGR1, ROGDI, ERLEC1, EIF4A1, SDF2, HMGA1, GALNT7, FAM110B, BDP1, EIF4G3, LSR, TUFM, RPS5, RPL28, NDFIP1, PSMA3, CDK2AP2, GTF3C6, CTNND1, EMC3, BCKDHA, PPIB, RAB11A, RPS23, DGCR6L, UBC, ERI3, METRN, GOLGB1, MRPL13, PSMC1, ADK, COMMD6, HMG20B, BTG2, SMIM19, SCAND1, AP2M1, RAB5IF, COPG1, RPL7A, KRT18, CWC15, VIRMA, EEF2, SERINC1, TRIM28, RPS6, HIVEP3, SBDS, RPL8, SMIM7, FAM174C, GAMT, MACF1, VKORC1, SGCE, SSR4, MAT2A, NDUFS5, FNBP1L, LRP1B, FAM50A, PAPOLA, COL3A1, SETD2, PIN4, DNAJC3, MMP24OS, NSRP1, BMPR1B, ARF1, EPHX1, DUSP1, MRPS15, CPNE3, WASF2, SLAIN2, SPDEF, PLA2G12A, CTBP2, AIP, H4C3, VDAC1, SNRPA, HLA-A, AAMDC, ATP5PD, PNRC2, PLAAT4, LIMA1, GID8, PYCARD, GRHPR, ARPC3, TFF1, NUCB2, ELOC, NDUFB5, U2SURP, NUDC, MYH9, CYSTM1, RPL5, NBN, DHRS4, RTF2, TTC3, CHLSN, SLC25A5, SELENOT, PFDN2, SORD, HSPA1B, ATP5F1D, CD24, PCBD1, ARL5A, PSMA4, MIMS2, BIRC6, BLTP1, UFC1, SYTL2, SND1, ANKRD12, FSIP1, SEC11A, PTPRF, UBE2V1, PRSS8, VPS35, MRPL33, EEF1A1, ATF7IP, IL6ST, H2AC6, SPCS1, POLR2G, OLA1, EXOSC4, DNPEP, PHPT1, VWA8, PRLR, UCP2, PABPC1, RAD21, OAT, RAD50, TMX2, SCGB1D2, RNF19A, PYCR2, NEMF, NSA2, PTTG1IP, FNTA, HADHA, EIF4A3, ELF3, DYNLRB1, RAB11B, EMC2, DYNC2I2, UAP1, RPS15, KRT8, MRPL24, YPEL3, COPB2, FLOT1, IGFBP2, CDH1, JPT2, MT1E, HOOK2, PAXX, STOML2, SURF1, S100A13, PRRC2A, NGRN, KMT2E, RPS16, BCLAF1, UBE2K, KRTCAP3, IMMP2L, UCKL1, DDAH2, UQCRB, BTG1, COPS9, ACAP2, UBE2I, COX8A, NDUFB2, KRT19, TCP1, INTS11, ATP6V1F, RBM39, PSMB4, F11R, HINT1, ISG15, PMF1, DNAJC12, P4HB, SNX5, SH3BGRL3, GOLGA4, RPLP2, DCPH1, UBE3A, CD74, CST6, ARID1B, ELOVL5, THOC2, GLUD1, DDX17, RAB2A, C18orf32, MRPL37, HSPA8, HNRNPH2, STMN3, FOXA1, RABEP1, FCGRT, DNAJC19, SPINT1, SRP9, TCEAL1, ITGB1, SCOC, DNAJC15, NUMA1, HSP90AA1, LMNA, LAMP1, LSM7, PDCD2, CAMK2N1, ESD, GFRA1, TIMM17B, YWHAG, TFAP2A, RPS17, ACTR2, CYRIB, CCS, SUGT1, SMARCA5, EEF1B2, PSMB8, GNB1, RACK1, PODXL2, C5orf24, BCCIP, DDB1, ATP6V0C, PRPF19, PPP1CB, GFUS, TUBA1B, DYNC1H1, CXXC5, PTPN11, BZW2, NHP2, SF3B1, FIS1, BLVRB, GSK3B, ANKHD1, NBDY, RBBP4, SETD5, RANBP1, OCIAD1, POLR2I, LONP2, ACLY, OSTC, SPSB3, HLA-B, MTX1, NACA, ZMIZ1, KLF6, EIF2A, SYNGR2, RHOB, SRA1, UGT2B4, COPE, TAF7, TXN2, RPS21, NUBP2, PPP1R14B, EPCAM, EXOC4, COXFA4, AKR7A2, EIF3K, DPM2, PHB1, SRRM2, NDUFA3, PPP6C, SERP1, GGCT, CLTA, ETFB, EIF3E, SF3B6, SLC50A1, HNRNPH3, IFT25, MZT2B, TBC1D9, EIF2AK1, ATRX, GCSH, SPAG16, DENR, NR4A1, HEBP2, MRPS26, NDUFAF3, MAP7, PPCS, PCNP, CDC42SE1, RSF1, GORASP2, NAP1L1, RERG, METTL9, OCIAD2, TMEM59, PNRC1, TMED3, TSEN34, VMP1, SMYD3, EIF5B, IQGAP1, MT-ND3, BEX4, RCN1, HNRNPAB, STXBP2, BCL2, CYBA, SLC25A6, GSPT1, RPL4, ASH2L, RTN4, LSM14A, SRPRA, EAPP, SF3B2, CCAR1, SMS, ILF2, SPIDR, NUDT5, UHMK1, S100A14, CAMLG, DEGS2, ZNF217, CCNL1, STMN1, MRPS21, SPTAN1, YWHAQ, MRPL40, RPS14, CHD6, ATP6V1H, TUBB4B, MPHOSPH8, ADAM15, RPS3, NDUFS8, NOSIP, GTF2I, PSMB6, MGST1, ZFP36L1, SRSF5, PERP, THSD4, MRFAP1L1, PHKB, ARID4B, PFN1, GATA3, UBE2L3, APLP2, MSI2, ATP5F1E, PLEC, RPS2, PAFAH1B3, NHERF2, SEC22B, KRR1, PRRC2C, PPT1, GCC2, NDUFB11, BTF3, BRD7, UBE2A, COX7C, PDLIM5, RBBP7, PRPF6, ARL6IP5, PGK1, SIPA1L3, HTATSF1, MAGEF1, SHTN1, RORA, VAV3, ZFTRAF1, RERE, RPL24, TUBB, RTRAF, RNF213, CFL1, FOSB, MRPL57, NSMCE2, IDH2, SCGB2A2, EIF5, NOP53, UQCC3, ARHGEF12, TRPT1, CCT8, G3BP2, EPS8, COPS5, MAL2, ATP5PO, NDUFB1, TM9SF2, TBC1D5, FDPS, TRPS1, CNPY2, ITFG1, ATP6AP2, TXNL4A, PSENEN, UQCRFS1, PSMB3, STAT3, PCMTD1, HNRNPU, SELENOW, GPBP1, AP1S1, MT-ND4L, SLC25A1, RPS18, DAZAP2, TOMM7, VPS13B, MGMT, KDM4B, RPS12, CSNK1A1, DCAF13, SYAP1, HSBP1, SNRPB2, HSPD1, MEA1, RPL18A, ZNF292, SNX6, CHD4, REX1BD, CCND1, SNRPD1, RAB7A, PRDX6, TRIO, ENO1, RBP1, RNF5, RPL36, DAP, PHIP, CTNNA1, PRRC2B, ASAH1, DSP, VPS25, HSPA1A, HSPH1, MPC1, XRCC5, RBCK1, ATP5MC3, PPA2, EEF1D, PRPF40A, CCDC57, SOD2, C19orf53, NSF, COX20, CTSF, CUX1, POLR2C, MYCBP, GOLGA7, RPS27, ANKS1B, VTI1B, EXOC2, CYB5R3, ZNF593, CCT2, LRPPRC, CALR, SLC2A4RG, ARHGDIB, ISYNA1, PDS5A, SERINC3, RPL7L1, TTI2, LAMTOR5, POLB, NUCB1, COA3, ZNF148, RNPEP, NR2F2, ATP5F1C, MTSS1, SUMO3, POLR2J, PCBP1, TMED10, ERCC1, TCF25, CLIC1, GTF3A, LUC7L3, ITPRID2, MRPL34, NDUFAF8, TTC1, PPP4R2, CUTA, LGALS3, DDX39B, PET100, KNOP1, MZT2A, GPRC5A, MRPL17, MTIF3, SELENBP1, FKBP2, UBL5, IGFBP7, ADH5, RBM4, CERS6, PDCD4, NDUFA7, REL, YWHAB, NPDC1, PDXDC1, ISOC2, GABARAPL2, LSM2, SEZ6L2, EIF3L, SYPL1, IFNGR2, SRSF2, PRELID1, HAGH, RPL36A, PIP, MAZ, CSRP1, PDCD6, SDCCAG8, RPL34, MCTS1, CHMP3, TMEM9B, ASPH, POLR2E, HUWE1, COX6B1, FN1, HSPB1, MDK, GRHL2, MAGOH, REXO2, UBE2M, AP2S1, PTPN1, MICOS13, GDI2, STC2, IGFBP4, ECH1, TRAPPC3, POLR2H, DNAJC4, CRIP2, USP14, ZCCHC7, NDUFA2, SPARC, AGR3, ATXN7L3B, TRAPPC1, SCAMP3, MYL12A, PYCR1, TKT, NDUFS3, RPSA, TMEM165, RPL26, ITM2B, MT-CO3, GNG4, SCD, NPM1, PRKAR2B, UBE2H, CHID1, UQCR10, GSE1, VAPA, UBQLN1, TRIM44, RBPJ, NHERF1, PRDX4, FARP1, RPL10A, ARPC5L, TSC22D1, IRX3, NOP10, MRPS30, SEC63, LAMTOR3, GSTO1, RPL41, H3-3A, PDAP1, RPL38, NIPSNAP2, HDAC1, FAH, NDUFS2, CKB, ATP6V0E2, CAPG, HEBP1, H1-10, FBXL5, HDAC2, KRAS, APBB2, APOO, SLC25A36, NIT2, HIGD2A, RPS28, NDUFAF6, H2AJ, RPL15, SMARCC2, LDHA, MT2A, MRPL4, B2M, RPL21, TMBIM6, LPP, RBM17, ANXA6, ACAA1, ACTG1, ITPR2, PSMB2, CFB, CANT1, MAGED1, EIF2S3, OXA1L, RHOH, PSMB5, APPL1, ARFIP2, TULP4, TBCB, GLI3, PHF14, TIMM17A, NEDD8, HOXC10, WFDC2, NXPH1, TSPYL1, CITED2, WBP2, SOD1, MRPS16, IAH1, ARRDC1, TTC6, MT-CO2, GPR160, ATP6V1G1, OS9, PTOV1, NDUFB7, AFF4, COL1A2, TAF9, ARL6IP1, AUP1, BAZ1B, TMED2, CCT7, C1orf122, ETFA, CDK2AP1, NDUFS7, ARL1, NAA38, SERPINA3, MYDGF, PAM16, YBX1, GNAS, SLC25A4, NUDT16L1, CCT3, PSMB1, FGFR1, GRB2, FAU, EDF1, SECISBP2, BBLN, TMEM14A, IER2, LSM4, HMGN1, KLF2, CYB5R1, LMAN2, AR, CD59, SMIM26, VAPB, MRPL11, YTHDF2, SSR3, CLSTN2, COPS6, PSMA7, VCP, DRAP1, MAML3, SYNCRIP, TMEM150C, TOX4, RPL32, MLF2, NICOL1, KAT6A, RPS27L, LASP1, FKBP3, RNPS1, SHARPIN, ARPC1B, MAP1LC3B, CLPP, TMEM179B, EIF1, SNRNP200, ZC3H13, SUMO2, ENSA, MT-ATP6, ACADVL, STMP1, SERHL2, ZNRD2, SEPTIN7, TMEM205, PDZD11, MOB4, PLP2, RPLP1, TOM1L1, PRDX2, FLNB, SRSF9, SELENOM, TMC4, CRACR2B, EZR, ERBB4, UBE2D2, C1orf21, CSNK2A1, SEC13, SLC38A1, SMAP1, IGBP1, GALNT6, NDUFA13, GSTK1, LLGL2, TMSB4X, GNG5, BLOC1S1, PTPN12, NSD3, COX5A, UBXN1, PLPBP, JUNB, STIP1, PPP1CC, DDHD2, DNAJB1, MRTFB, HACD3, CCDC124, TPD52, ZNHIT3, ARPC2, ERBB2, SRP19, LRP10, DUSP23, EIF3I, CSDE1, FAF1, RPL37, HNRNPD, TRAPPC9, FLYWCH2, FARSA, VDAC3, PPP1R15A, RPL9, KRTCAP2, UBA52, TRIB1, BTF3L4, CAPZB, TIMM8B, RPS6KB2, SF3B4, GSTM3, IRF2BP2, CSNK2B, SDHA, RAB25, CDC37, SEC61G, ELAPOR1, CNN3, ZNF638, ARL2BP, ZKSCAN1, NENF, CHMP4B, TAX1BP1, PSMD2, NME4, YWHAE, P4HTM, SNRPF, RAB1B, AP2A1, EFR3A, NINJ1, RHEB, MTPN, CLTB, TPT1, YWHAH, RAB14, HNRNPL, COX7A2L, EBNA1BP2, SARAF, CANX, FOS, MRPL20, PSMD13, ATP5MK, PIK3R1, NAT1, PLEKHF2, UQCRQ, COX14, VDAC2, PLPP5, ATP5MJ, HSD17B4, ZNF552, C17orf58, MRPL21, POLE4, TXNL1, HMGB2, PRKDC

Column: 41588_2026_2811_MOESM4_ESM.xlsx-Supplementary_Table_18-Supplementary_Table_18_Transcription_factor_binding_site_enriched_in_cell_type_specific_promoters_and_enhancers; 41588_2026_2811_MOESM4_ESM.xlsx-Supplementary_Table_18-Unnamed_12
Genes (112): STAT3, TCF12, CDX2, BACH1, PRDM1, BHLHE40, TCF4, TFAP2A, RUNX1, ESRRA, GFI1B, ZNF143, ATF3, TP53, ERG, ETV6, REST, GATA1, HIF1A, CTCF, TFAP4, RARA, TBX5, KLF4, IRF1, MYB, STAT5A, NFIC, JUNB, RARG, CUX1, CEBPA, HNF4A, FOXA2, ASCL1, JUN, GATA2, EGR1, TEAD4, CEBPB, MYCN, MYC, ELF1, SP1, POU5F1, TCF3, HNF4G, KLF5, RELA, GATA3, FOSL1, E2F1, E2F4, NR2F1, VDR, TEAD1, GATA4, GABPA, MAF, USF1, TFAP2C, ARNT, TP63, HSF1, BACH2, RXRA, FLI1, TAL1, USF2, NR2C2, IRF4, FOXA1, GATA6, FOSL2, AR, OTX2, SRF, NR2F2, PPARG, MITF, NEUROG2, NR3C1, YY1, ETV1, RBPJ, MAFK, ETS1, MAX, ESR2, JUND, FOS, CREB1, NFE2L2, ESR1, SOX2, SPI1, TCF7, HOXB13, SMAD3, SREBF1, GRHL2, FOXP1, NRF1, MXI1, ELK1, RFX5, SNAI2, NR2F6, TCF7L2, STAT1, MEF2B, PAX5

Column: 41588_2026_2811_MOESM4_ESM.xlsx-Supplementary_Table_18-Unnamed_6; 41588_2026_2811_MOESM4_ESM.xlsx-Supplementary_Table_18-Unnamed_18; 41588_2026_2811_MOESM4_ESM.xlsx-Supplementary_Table_18-Unnamed_24; 41588_2026_2811_MOESM4_ESM.xlsx-Supplementary_Table_18-Unnamed_30
Genes (66): HNF4A, GATA2, GATA6, FLI1, CEBPB, MYC, ESR1, NEUROG2, TP63, PPARG, TCF7L2, TFAP2C, CREB1, SPI1, AR, NFE2L2, USF1, TFAP2A, STAT3, GRHL2, OTX2, MEF2B, TEAD4, NR3C1, GATA1, REST, GABPA, ERG, CTCF, RXRA, GATA3, NR2F1, YY1, FOXA2, RELA, ELF1, SRF, EGR1, HOXB13, MAX, RUNX1, ETS1, CEBPA, SP1, SMAD3, FOS, E2F4, JUND, VDR, SOX2, KLF5, FOXA1, E2F1, NRF1, POU5F1, HSF1, FOSL2, TP53, JUN, ATF3, GATA4, USF2, MYCN, JUNB, ARNT, HIF1A
